Paper: PMC6248311
Source: Rummagene, which extracts columns of genes from supplementary tables. Genes are given as human symbols even where the study used another organism, and not in the table's order.

Column: emss-77665.nxml--eGene; NIHMS77665-supplement-Supplementary_tables.xlsx-Table_S21-Unnamed_2
Caption: Methods. The eGeneEnrich-proposed causal genes for SBP in aorta or MI in coronary artery (**Table 2**)  Complex trait causal genes proposed by gene set enrichment and PrediXcan analyses of top ranked eQTL target genesFURINARHGAP42GUCY1A3GUCY1B3PRKAR2BCSKACADVLPRDM6SLC4A7MED8ARVCFMED19ATF1HFEPCDHA4FBLN7GTF2IRD1MRASRTN4GRID1FSCN2TCF4JPH2TMEM8BDCHS1ULK2PHACTR1HLA-CANAPC13CDC25ACEP63CTSKHLA-DOBGSTT2NME1SRD5A3NPHP3BAG6DDTDDTLRPS28
Genes (41): HLA-C, RPS28, CTSK, SLC4A7, DDT, FBLN7, FURIN, HLA-DOB, PCDHA4, GSTT2, CEP63, ATF1, DDTL, NPHP3, JPH2, GUCY1B1, CSK, DCHS1, MED8, GRID1, RTN4, ANAPC13, GTF2IRD1, MRAS, TCF4, PRDM6, BAG6, TMEM8B, ACADVL, GUCY1A1, FSCN2, HFE, CDC25A, NME1, ARHGAP42, SRD5A3, PHACTR1, ARVCF, PRKAR2B, ULK2, MED19

Column: NIHMS77665-supplement-Supplementary_tables.xlsx-Table_S9-Unnamed_2
Caption: Fig. 1. Testing 18 complex traits (metabolic, cardiovascular, anthropometric, autoimmune and neurodegenerative, listed in **Supplementary Table 1**)
Genes (36): FES, LY6G5C, PPCDC, MTHFR, CSK, ABHD16A, SWAP70, HFE, CACNB2, ATP2B1, EDNRA, MPI, ULK3, DDAH2, MAN2A2, H2AC6, LIPA, DCAKD, PLEKHA7, ZNF652, SLC17A1, CELSR2, ARHGAP42, PRKAR2B, SLC17A3, PHACTR1, TBC1D7, SBF2, CCDC71L, ABCG8, HEXIM1, PSRC1, NPR3, HLA-DRB5, GGCX, SMAD3

Column: NIHMS77665-supplement-Supplementary_tables.xlsx-Table_S20-Unnamed_10
Caption: Fig. 1. Testing 18 complex traits (metabolic, cardiovascular, anthropometric, autoimmune and neurodegenerative, listed in **Supplementary Table 1**)
Genes (26): PNRC2, MED8, C4BPA, LY6E, GCNT4, NARS2, LPIN3, TMEM38B, PREX1, GTF2IRD1, ADGRG6, SREBF1, USP20, SRD5A3, ALAD, WNT3, HSD17B12, PMVK, PAFAH2, WASF1, BPHL, CHSY3, PPP1R14B, MAX, CSNK1A1, CSK

Column: NIHMS77665-supplement-Supplementary_tables.xlsx-Table_S22-Unnamed_1
Caption: Fig. 1. Testing 18 complex traits (metabolic, cardiovascular, anthropometric, autoimmune and neurodegenerative, listed in **Supplementary Table 1**)
Genes (31): FBLN7, ARVCF, FURIN, PRDM6, GTF2IRD1, JPH2, ACADVL, ATF1, ARHGAP42, PRKAR2B, ZFP91, ZNF385B, SMC5, ADGRG6, ULK2, CDYL2, GUCY1B1, TMEM8B, TCF4, MED19, CSK, RTN4, SLC4A7, HFE, MED8, STEAP3, MRAS, GUCY1A1, LTBP2, GRID1, PCDHA4

Column: NIHMS77665-supplement-Supplementary_tables.xlsx-Table_S23-Unnamed_1
Caption: Fig. 1. Testing 18 complex traits (metabolic, cardiovascular, anthropometric, autoimmune and neurodegenerative, listed in **Supplementary Table 1**)
Genes (15): CEP63, HLA-DOB, NPHP3, SRD5A3, PHACTR1, DDTL, HLA-C, MIF, BMPR1A, GSTT2, CDC25A, ANAPC13, DDT, GSTM4, BAG6
